Gene lists read by software from the paper's tables and supplementary files (Rummagene). Names were converted to human gene symbols, whatever the organism studied; row order is not kept.

Genes (5): ATP8B4 CFB F13A1 KCND3 PAPPA
Column: 41598_2020_60228_MOESM6_ESM.xlsx-GWAS_nn_pos_switch_GSE47460-SERPINF1
Caption: are highly correlated and anti-correlated with 24 and 36 GWAS genes, respectively (Supplementary Table **5**)  Supplementary Table 5

Genes (10): ATP6V0B BID E2F3 HSPA4 KCND3 NANS NUS1 PPIF RUNX1 TTYH3
Column: 41598_2020_60228_MOESM6_ESM.xlsx-GWAS_nn_pos_switch_GSE47460-NEK6
Caption: are highly correlated and anti-correlated with 24 and 36 GWAS genes, respectively (Supplementary Table **5**)  Supplementary Table 5

Genes (5): E2F3 KCND3 PAPPA PPIF TTYH3
Column: 41598_2020_60228_MOESM6_ESM.xlsx-GWAS_nn_pos_switch_GSE47460-TIMP1; 41598_2020_60228_MOESM6_ESM.xlsx-GWAS_nn_pos_switch_GSE47460-SHMT2
Caption: are highly correlated and anti-correlated with 24 and 36 GWAS genes, respectively (Supplementary Table **5**)  Supplementary Table 5

Genes (6): BID CCR7 E2F3 LTB PPIF TTYH3
Column: 41598_2020_60228_MOESM6_ESM.xlsx-GWAS_nn_pos_switch_GSE47460-CYBC1
Caption: are highly correlated and anti-correlated with 24 and 36 GWAS genes, respectively (Supplementary Table **5**)  Supplementary Table 5

Genes (7): ATP6V0B BID E2F3 KCND3 NANS PPIF TTYH3
Column: 41598_2020_60228_MOESM6_ESM.xlsx-GWAS_nn_pos_switch_GSE47460-LY96
Caption: are highly correlated and anti-correlated with 24 and 36 GWAS genes, respectively (Supplementary Table **5**)  Supplementary Table 5

Genes (8): ATP6V0B BID E2F3 HSPA4 NANS NUS1 PPIF TTYH3
Column: 41598_2020_60228_MOESM6_ESM.xlsx-GWAS_nn_pos_switch_GSE47460-MTHFD2
Caption: are highly correlated and anti-correlated with 24 and 36 GWAS genes, respectively (Supplementary Table **5**)  Supplementary Table 5

Genes (6): ATP6V0B BID CD164 E2F3 NANS NUS1
Column: 41598_2020_60228_MOESM6_ESM.xlsx-GWAS_nn_pos_switch_GSE47460-EIF4EBP1
Caption: are highly correlated and anti-correlated with 24 and 36 GWAS genes, respectively (Supplementary Table **5**)  Supplementary Table 5

Genes (5): ATP6V0B BID E2F3 HSPA4 NUS1
Column: 41598_2020_60228_MOESM6_ESM.xlsx-GWAS_nn_pos_switch_GSE47460-NANS
Caption: are highly correlated and anti-correlated with 24 and 36 GWAS genes, respectively (Supplementary Table **5**)  Supplementary Table 5

Genes (7): ATP6V0B BID E2F3 NANS NUS1 PPIF TTYH3
Column: 41598_2020_60228_MOESM6_ESM.xlsx-GWAS_nn_pos_switch_GSE47460-SDSL
Caption: are highly correlated and anti-correlated with 24 and 36 GWAS genes, respectively (Supplementary Table **5**)  Supplementary Table 5

Genes (5): ATP6V0B BID HLA-DMB NANS PPIF
Column: 41598_2020_60228_MOESM6_ESM.xlsx-GWAS_nn_pos_switch_GSE47460-SYK
Caption: are highly correlated and anti-correlated with 24 and 36 GWAS genes, respectively (Supplementary Table **5**)  Supplementary Table 5

Genes (5): HSPA4 KCND3 NANS PAPPA RUNX1
Column: 41598_2020_60228_MOESM6_ESM.xlsx-GWAS_nn_pos_switch_GSE47460-SEC24D
Caption: are highly correlated and anti-correlated with 24 and 36 GWAS genes, respectively (Supplementary Table **5**)  Supplementary Table 5

Genes (5): BNC1 CFB KCND3 MFAP2 PAPPA
Column: 41598_2020_60228_MOESM6_ESM.xlsx-GWAS_nn_pos_switch_GSE47460-CPXM1
Caption: are highly correlated and anti-correlated with 24 and 36 GWAS genes, respectively (Supplementary Table **5**)  Supplementary Table 5

Genes (6): ATP6V0B BID E2F3 NANS PPIF TTYH3
Column: 41598_2020_60228_MOESM6_ESM.xlsx-GWAS_nn_pos_switch_GSE47460-XR_019265
Caption: are highly correlated and anti-correlated with 24 and 36 GWAS genes, respectively (Supplementary Table **5**)  Supplementary Table 5

Genes (6): C1orf115 EFCC1 EMP2 ERBB2 MYO9A TGFBR2
Column: 41598_2020_60228_MOESM6_ESM.xlsx-GWAS_nn_neg_switch_GSE47460-TAF10
Caption: are highly correlated and anti-correlated with 24 and 36 GWAS genes, respectively (Supplementary Table **5**)  Supplementary Table 5

Genes (13): ADRB2 AGER C1orf115 CPNE2 EFCC1 EMP2 MBOAT2 MYO9A NDRG4 NOTCH4 PLLP SH3GL3 SLC1A1
Column: 41598_2020_60228_MOESM6_ESM.xlsx-GWAS_nn_neg_switch_GSE47460-STEAP1
Caption: are highly correlated and anti-correlated with 24 and 36 GWAS genes, respectively (Supplementary Table **5**)  Supplementary Table 5

Genes (6): C1orf115 CPNE2 EFCC1 EMP2 MYO9A TGFBR2
Column: 41598_2020_60228_MOESM6_ESM.xlsx-GWAS_nn_neg_switch_GSE47460-HIF1A
Caption: are highly correlated and anti-correlated with 24 and 36 GWAS genes, respectively (Supplementary Table **5**)  Supplementary Table 5

Genes (6): AFAP1L1 AGER EFCC1 EMP2 PLLP TIMP3
Column: 41598_2020_60228_MOESM6_ESM.xlsx-GWAS_nn_neg_switch_GSE47460-FBXO41
Caption: are highly correlated and anti-correlated with 24 and 36 GWAS genes, respectively (Supplementary Table **5**)  Supplementary Table 5

Genes (13): ADRB2 AGER C1orf115 EFCC1 EMP2 ERBB2 MYO9A NDRG4 NPNT PLLP RAB17 SH3GL3 SLC1A1
Column: 41598_2020_60228_MOESM6_ESM.xlsx-GWAS_nn_neg_switch_GSE47460-KCND3
Caption: are highly correlated and anti-correlated with 24 and 36 GWAS genes, respectively (Supplementary Table **5**)  Supplementary Table 5

Genes (10): ADRB2 AFAP1L1 AGER CYP3A5 CYP3A7 EFCC1 EMP2 NDRG4 NOTCH4 PLLP
Column: 41598_2020_60228_MOESM6_ESM.xlsx-GWAS_nn_neg_switch_GSE47460-SSR4
Caption: are highly correlated and anti-correlated with 24 and 36 GWAS genes, respectively (Supplementary Table **5**)  Supplementary Table 5

Genes (5): AFAP1L1 EMP2 MBOAT2 NDRG4 PLLP
Column: 41598_2020_60228_MOESM6_ESM.xlsx-GWAS_nn_neg_switch_GSE47460-CHEK2
Caption: are highly correlated and anti-correlated with 24 and 36 GWAS genes, respectively (Supplementary Table **5**)  Supplementary Table 5

Genes (5): DGCR2 EFCC1 MYO9A TGFBR2 TIMP3
Column: 41598_2020_60228_MOESM6_ESM.xlsx-GWAS_nn_neg_switch_GSE47460-NEK6
Caption: are highly correlated and anti-correlated with 24 and 36 GWAS genes, respectively (Supplementary Table **5**)  Supplementary Table 5

Genes (7): C1orf115 CPNE2 EFCC1 MYO9A TGFBR2 TIMP3 TNS1
Column: 41598_2020_60228_MOESM6_ESM.xlsx-GWAS_nn_neg_switch_GSE47460-E2F3
Caption: are highly correlated and anti-correlated with 24 and 36 GWAS genes, respectively (Supplementary Table **5**)  Supplementary Table 5

Genes (10): AGER CCDC28A EFCC1 EMP2 ERBB2 MBOAT2 MYO9A NPNT NTN4 SH3GL3
Column: 41598_2020_60228_MOESM6_ESM.xlsx-GWAS_nn_neg_switch_GSE47460-TIMP1
Caption: are highly correlated and anti-correlated with 24 and 36 GWAS genes, respectively (Supplementary Table **5**)  Supplementary Table 5

Genes (6): EFCC1 EMP2 ERBB2 MYO9A NPNT SLC1A1
Column: 41598_2020_60228_MOESM6_ESM.xlsx-GWAS_nn_neg_switch_GSE47460-CYBC1
Caption: are highly correlated and anti-correlated with 24 and 36 GWAS genes, respectively (Supplementary Table **5**)  Supplementary Table 5

Genes (24): ADAMTSL3 ADRB2 AFAP1L1 AGER C1orf115 CPNE2 CYP3A5 CYP3A7 DGCR2 EFCC1 EMP2 ERBB2 MYO9A NDRG4 NOTCH4 NPNT PHACTR2 PLLP SH3GL3 SLC1A1 TGFBR2 TIMP3 TNS1 ZNRF1
Column: 41598_2020_60228_MOESM6_ESM.xlsx-GWAS_nn_neg_switch_GSE47460-LY96
Caption: are highly correlated and anti-correlated with 24 and 36 GWAS genes, respectively (Supplementary Table **5**)  Supplementary Table 5

Genes (10): AFAP1L1 CPNE2 DGCR2 EFCC1 ERBB2 NPNT PHACTR2 SH3GL3 TGFBR2 TNS1
Column: 41598_2020_60228_MOESM6_ESM.xlsx-GWAS_nn_neg_switch_GSE47460-MTHFD2
Caption: are highly correlated and anti-correlated with 24 and 36 GWAS genes, respectively (Supplementary Table **5**)  Supplementary Table 5

Genes (7): AGER C1orf115 EFCC1 EMP2 NOTCH4 TGFBR2 TIMP3
Column: 41598_2020_60228_MOESM6_ESM.xlsx-GWAS_nn_neg_switch_GSE47460-EIF4EBP1
Caption: are highly correlated and anti-correlated with 24 and 36 GWAS genes, respectively (Supplementary Table **5**)  Supplementary Table 5

Genes (9): AFAP1L1 C1orf115 CPNE2 EFCC1 NDRG4 NOTCH4 TGFBR2 TIMP3 TNS1
Column: 41598_2020_60228_MOESM6_ESM.xlsx-GWAS_nn_neg_switch_GSE47460-C12orf45
Caption: are highly correlated and anti-correlated with 24 and 36 GWAS genes, respectively (Supplementary Table **5**)  Supplementary Table 5

Genes (8): AFAP1L1 C1orf115 EFCC1 ERBB2 NDRG4 NOTCH4 TIMP3 ZNRF1
Column: 41598_2020_60228_MOESM6_ESM.xlsx-GWAS_nn_neg_switch_GSE47460-CYBA
Caption: are highly correlated and anti-correlated with 24 and 36 GWAS genes, respectively (Supplementary Table **5**)  Supplementary Table 5

Genes (16): ADRB2 AFAP1L1 AGER C1orf115 CPNE2 EFCC1 EMP2 MYO9A NDRG4 NOTCH4 NPNT PLLP SH3GL3 TGFBR2 TIMP3 TNS1
Column: 41598_2020_60228_MOESM6_ESM.xlsx-GWAS_nn_neg_switch_GSE47460-SLC17A9
Caption: are highly correlated and anti-correlated with 24 and 36 GWAS genes, respectively (Supplementary Table **5**)  Supplementary Table 5

Genes (18): ADRB2 AFAP1L1 AGER BRD2 C1orf115 CPNE2 CYP3A5 CYP3A7 EFCC1 EMP2 MBOAT2 NDRG4 NOTCH4 PLLP SLC1A1 TIMP3 TNS1 ZNRF1
Column: 41598_2020_60228_MOESM6_ESM.xlsx-GWAS_nn_neg_switch_GSE47460-PRDX4
Caption: are highly correlated and anti-correlated with 24 and 36 GWAS genes, respectively (Supplementary Table **5**)  Supplementary Table 5

Genes (13): ADRB2 AGER BRD2 C1orf115 CPNE2 EFCC1 EMP2 NDRG4 NOTCH4 PLLP SH3GL3 TGFBR2 TIMP3
Column: 41598_2020_60228_MOESM6_ESM.xlsx-GWAS_nn_neg_switch_GSE47460-NME1
Caption: are highly correlated and anti-correlated with 24 and 36 GWAS genes, respectively (Supplementary Table **5**)  Supplementary Table 5

Genes (11): ADRB2 AGER C1orf115 EFCC1 EMP2 MBOAT2 MYO9A NDRG4 NOTCH4 SLC1A1 TIMP3
Column: 41598_2020_60228_MOESM6_ESM.xlsx-GWAS_nn_neg_switch_GSE47460-SHMT2
Caption: are highly correlated and anti-correlated with 24 and 36 GWAS genes, respectively (Supplementary Table **5**)  Supplementary Table 5

Genes (11): ADRB2 AGER CYP3A5 EFCC1 EMP2 ERBB2 NDRG4 PLLP RAB17 SH3GL3 SLC1A1
Column: 41598_2020_60228_MOESM6_ESM.xlsx-GWAS_nn_neg_switch_GSE47460-FKBP11
Caption: are highly correlated and anti-correlated with 24 and 36 GWAS genes, respectively (Supplementary Table **5**)  Supplementary Table 5

Genes (6): CYP3A7 EMP2 NDRG4 NOTCH4 PLLP PROSER2
Column: 41598_2020_60228_MOESM6_ESM.xlsx-GWAS_nn_neg_switch_GSE47460-BLNK
Caption: are highly correlated and anti-correlated with 24 and 36 GWAS genes, respectively (Supplementary Table **5**)  Supplementary Table 5

Genes (5): CCDC28A EFCC1 EMP2 ERBB2 MYO9A
Column: 41598_2020_60228_MOESM6_ESM.xlsx-GWAS_nn_neg_switch_GSE47460-SRM
Caption: are highly correlated and anti-correlated with 24 and 36 GWAS genes, respectively (Supplementary Table **5**)  Supplementary Table 5

Genes (8): AFAP1L1 C1orf115 CPNE2 EFCC1 MDC1 NOTCH4 TGFBR2 TIMP3
Column: 41598_2020_60228_MOESM6_ESM.xlsx-GWAS_nn_neg_switch_GSE47460-NANS
Caption: are highly correlated and anti-correlated with 24 and 36 GWAS genes, respectively (Supplementary Table **5**)  Supplementary Table 5

Genes (6): C1orf115 EFCC1 NOTCH4 TGFBR2 TIMP3 TNS1
Column: 41598_2020_60228_MOESM6_ESM.xlsx-GWAS_nn_neg_switch_GSE47460-SDSL
Caption: are highly correlated and anti-correlated with 24 and 36 GWAS genes, respectively (Supplementary Table **5**)  Supplementary Table 5

Genes (7): AGER EFCC1 EMP2 MYO9A NPNT TGFBR2 TIMP3
Column: 41598_2020_60228_MOESM6_ESM.xlsx-GWAS_nn_neg_switch_GSE47460-MSI2
Caption: are highly correlated and anti-correlated with 24 and 36 GWAS genes, respectively (Supplementary Table **5**)  Supplementary Table 5

Genes (6): AFAP1L1 DGCR2 EFCC1 NOTCH4 TIMP3 TNS1
Column: 41598_2020_60228_MOESM6_ESM.xlsx-GWAS_nn_neg_switch_GSE47460-SYK
Caption: are highly correlated and anti-correlated with 24 and 36 GWAS genes, respectively (Supplementary Table **5**)  Supplementary Table 5

Genes (6): ADRB2 AGER COMTD1 NDRG4 NOTCH4 PLLP
Column: 41598_2020_60228_MOESM6_ESM.xlsx-GWAS_nn_neg_switch_GSE47460-CFI
Caption: are highly correlated and anti-correlated with 24 and 36 GWAS genes, respectively (Supplementary Table **5**)  Supplementary Table 5

Genes (7): AFAP1L1 EFCC1 NDRG4 NOTCH4 PLLP TIMP3 TNS1
Column: 41598_2020_60228_MOESM6_ESM.xlsx-GWAS_nn_neg_switch_GSE47460-MCUB
Caption: are highly correlated and anti-correlated with 24 and 36 GWAS genes, respectively (Supplementary Table **5**)  Supplementary Table 5

Genes (5): AGER CCDC28A EFCC1 EMP2 MYO9A
Column: 41598_2020_60228_MOESM6_ESM.xlsx-GWAS_nn_neg_switch_GSE47460-FNDC4
Caption: are highly correlated and anti-correlated with 24 and 36 GWAS genes, respectively (Supplementary Table **5**)  Supplementary Table 5

Genes (5): ADRB2 C1orf115 EFCC1 TIMP3 TSC22D1
Column: 41598_2020_60228_MOESM6_ESM.xlsx-GWAS_nn_neg_switch_GSE47460-UCHL3
Caption: are highly correlated and anti-correlated with 24 and 36 GWAS genes, respectively (Supplementary Table **5**)  Supplementary Table 5

Genes (9): ADRB2 AGER C1orf115 CPNE2 EFCC1 EMP2 NDRG4 NOTCH4 PLLP
Column: 41598_2020_60228_MOESM6_ESM.xlsx-GWAS_nn_neg_switch_GSE47460-SEC24D
Caption: are highly correlated and anti-correlated with 24 and 36 GWAS genes, respectively (Supplementary Table **5**)  Supplementary Table 5

Genes (5): AGER EMP2 NDRG4 PLLP SLC1A1
Column: 41598_2020_60228_MOESM6_ESM.xlsx-GWAS_nn_neg_switch_GSE47460-CPXM1
Caption: are highly correlated and anti-correlated with 24 and 36 GWAS genes, respectively (Supplementary Table **5**)  Supplementary Table 5

Genes (10): ADRB2 AGER C1orf115 EFCC1 EMP2 NDRG4 NOTCH4 PLLP TIMP3 TNS1
Column: 41598_2020_60228_MOESM6_ESM.xlsx-GWAS_nn_neg_switch_GSE47460-PSAT1
Caption: are highly correlated and anti-correlated with 24 and 36 GWAS genes, respectively (Supplementary Table **5**)  Supplementary Table 5

Genes (6): ADRB2 DGCR2 EFCC1 NDRG4 NOTCH4 PLLP
Column: 41598_2020_60228_MOESM6_ESM.xlsx-GWAS_nn_neg_switch_GSE47460-RUNX1
Caption: are highly correlated and anti-correlated with 24 and 36 GWAS genes, respectively (Supplementary Table **5**)  Supplementary Table 5

Genes (7): ADRB2 AGER C1orf115 EFCC1 TIMP3 TNS1 ZNRF1
Column: 41598_2020_60228_MOESM6_ESM.xlsx-GWAS_nn_neg_switch_GSE47460-MCTS1
Caption: are highly correlated and anti-correlated with 24 and 36 GWAS genes, respectively (Supplementary Table **5**)  Supplementary Table 5

Genes (19): ADAMTSL3 ADRB2 AFAP1L1 AGER C1orf115 CPNE2 DGCR2 EFCC1 EMP2 ERBB2 MYO9A NDRG4 NOTCH4 NPNT PLLP SLC1A1 TIMP3 TNS1 ZNRF1
Column: 41598_2020_60228_MOESM6_ESM.xlsx-GWAS_nn_neg_switch_GSE47460-SPCS3
Caption: are highly correlated and anti-correlated with 24 and 36 GWAS genes, respectively (Supplementary Table **5**)  Supplementary Table 5

Genes (8): ADRB2 AFAP1L1 C1orf115 FAM107A NDRG4 NOTCH4 TIMP3 TNS1
Column: 41598_2020_60228_MOESM6_ESM.xlsx-GWAS_nn_neg_switch_GSE47460-SEL1L3
Caption: are highly correlated and anti-correlated with 24 and 36 GWAS genes, respectively (Supplementary Table **5**)  Supplementary Table 5

Genes (6): AGER EFCC1 EMP2 MYO9A NPNT RAB17
Column: 41598_2020_60228_MOESM6_ESM.xlsx-GWAS_nn_neg_switch_GSE47460-TRIM27
Caption: are highly correlated and anti-correlated with 24 and 36 GWAS genes, respectively (Supplementary Table **5**)  Supplementary Table 5

Genes (5): CCDC28A MBOAT2 NMT1 NPNT PHACTR2
Column: 41598_2020_60228_MOESM6_ESM.xlsx-GWAS_nn_neg_switch_GSE47460-SLC7A5
Caption: are highly correlated and anti-correlated with 24 and 36 GWAS genes, respectively (Supplementary Table **5**)  Supplementary Table 5

Genes (6): ADRB2 AGER C1orf115 EFCC1 EMP2 NDRG4
Column: 41598_2020_60228_MOESM6_ESM.xlsx-GWAS_nn_neg_switch_GSE47460-PYCR1
Caption: are highly correlated and anti-correlated with 24 and 36 GWAS genes, respectively (Supplementary Table **5**)  Supplementary Table 5

Genes (10): ADRB2 AGER CYP3A5 EFCC1 EMP2 MYO9A NDRG4 NPNT PLLP SLC1A1
Column: 41598_2020_60228_MOESM6_ESM.xlsx-GWAS_nn_neg_switch_GSE47460-DIRAS1
Caption: are highly correlated and anti-correlated with 24 and 36 GWAS genes, respectively (Supplementary Table **5**)  Supplementary Table 5

Genes (25): CFI CPXM1 DIRAS1 EIF4EBP1 FBXO41 FKBP11 FNDC4 GREM1 KCND3 LY96 MCTS1 MSI2 NME1 PRDX4 PSAT1 PYCR1 SEC24D SERPINF1 SHMT2 SLC17A9 SPCS3 SSR4 STEAP1 TIMP1 TRIM27
Column: 41598_2020_60228_MOESM6_ESM.xlsx-26switch_nn_AGER-ARHGAP22
Caption: are highly correlated and anti-correlated with 24 and 36 GWAS genes, respectively (Supplementary Table **5**)  Supplementary Table 5

Genes (32): BLNK CHEK2 CHRDL2 CPXM1 CYBC1 CYP1B1 DIRAS1 EIF4EBP1 FBXO41 FKBP11 FNDC4 GREM1 HIF1A KCND3 LY96 MSI2 NME1 PRDX4 PSAT1 PYCR1 QPRT SEC24D SERPINF1 SHMT2 SLC17A9 SPCS3 SRM SSR4 STEAP1 TAF10 TIMP1 TRIM27
Column: 41598_2020_60228_MOESM6_ESM.xlsx-33_switch_nn_EMP2-ARHGAP22
Caption: are highly correlated and anti-correlated with 24 and 36 GWAS genes, respectively (Supplementary Table **5**)  Supplementary Table 5

Paper: PMC7042269 (part 3 of 3)
